Source: Rummagene, which extracts columns of genes from supplementary tables. Genes are given as human symbols even where the study used another organism, and not in the table's order.

Genes (10): ABL1, ASXL1, BCOR, BRAF, CALR, CBL, CEBPA, CSF3R, ETV6, EZH2
Column: mmc1.docx-1-Gene

Genes (10): DNMT3A, FLT3, GATA2, HRAS, IDH1, IDH2, IKZF1, JAK2, KIT, KRAS
Column: mmc1.docx-1-Gene_1

Genes (10): MPL, MYD88, NF1, NPM1, NRAS, PHF6, PRPF8, PTPN11, RB1, RUNX1
Column: mmc1.docx-1-Gene_2

Genes (10): SETBP1, SF3B1, SH2B3, SRSF2, STAG2, TET2, TP53, U2AF1, WT1, ZRSR2
Column: mmc1.docx-1-Gene_3

Paper: PMC13634526
